Gene lists read by software from the paper's tables and supplementary files (Rummagene). Names were converted to human gene symbols, whatever the organism studied; row order is not kept.

Genes (20): MX1, GNPDA2, CEP170B, NUTM1, SEMA6B, MCF2L, TLX1, ADO, RNF144A, SMTN, ING3, ISOC1, ZNF512B, ZBTB46, SAMD10, ADAMTS17, HERC3, FAM171A2, SCN5A, TDRD1
Column: 41598_2025_19398_MOESM2_ESM.xlsx-Table_S4-Unnamed_3

Genes (18): CXADR, SYNE2, ABCC8, ACP3, NCR1, THEM5, MS4A2, CNTN3, ASIC4, TNFRSF17, KIAA1217, SNRPD3, TDRD1, F10, PROB1, PTGER3, ADGRE2, PALLD
Column: 41598_2025_19398_MOESM2_ESM.xlsx-Table_S9-Unnamed_3

Genes (29): PDE10A, ADARB2, TDRD12, CUBN, UTP11, ADD2, PARD3B, IL36R, PALLD, SPTB, RIMBP2, PCDH9, ASIC4, NALCN, CHST9, CDH13, ELAVL2, VPREB3, ACAN, UBE2O, PHACTR3, PTGER3, ADAMTS3, TMEM236, NOVA1, NT5E, TMEM132D, SYNE2, VWF
Column: 41598_2025_19398_MOESM2_ESM.xlsx-Table_S10-Table_S10_Genes_displaying_differential_methylation_and_expression_between_female_and_male_dogs

Genes (9): TENM4, CNTN3, ABCC8, CLU, PROB1, RBFOX1, PDE11A, KIAA1217, SH3YL1
Column: 41598_2025_19398_MOESM2_ESM.xlsx-Table_S10-Unnamed_1

Genes (9): BMPR1B, HYDIN, SH3YL1, PDE11A, TENM4, KIAA1217, ABCC8, RBFOX1, CLU
Column: 41598_2025_19398_MOESM2_ESM.xlsx-Table_S10-Unnamed_2

Genes (31): VWF, PDE10A, CHP2, PTGER3, ADAMTS3, UBE2O, ELAVL2, GPR156, ASIC4, THBS4, VSNL1, RIMBP2, TDRD1, LYG1, ICAM4, PALLD, CSPG4, SPTB, NALCN, ADIPOR1, TGFB2, CBS, ADD2, CDH13, TMEM45A, ADARB2, MARCHF3, PTGES, GCHFR, MLC1, PHACTR3
Column: 41598_2025_19398_MOESM2_ESM.xlsx-Table_S10-Unnamed_3

Genes (5): ATP1A3, ZMIZ1, BAHCC1, CDH4, SOX18
Column: 41598_2025_19398_MOESM2_ESM.xlsx-Table_S11-Unnamed_1

Paper: PMC12514204
